Paper: PMC6053097
Gene lists read by software from the paper's tables and supplementary files (Rummagene). Names were converted to human gene symbols, whatever the organism studied; row order is not kept.

Column: dnnd-6-049.nxml--Loci
Caption: FTD, HSP, and ataxia, but also in myopathies, Paget disease of bone, and glaucoma (**Table 2**)  Clinical phenotypes also associated with ALS genesALS2ARSETXSPG11FUSVAPBFIG4OPTNATXN2VCPADSIGMAR1CHMP2BhnRNPA1CHCHD1SQSTM1
Genes (21): ALS2 ANG C9orf72 CHCHD10 CHMP2B FIG4 FUS HNRNPA1 MATR3 OPTN PFN1 SETX SIGMAR1 SOD1 SPG11 SQSTM1 TARDBP TBK1 TUBA4A UBQLN2 VAPB

Column: dnnd-6-049.nxml--Gene
Genes (22): ALS2 ANG ATXN2 CHCHD10 CHMP2B ERBB4 FIG4 FUS MATR3 OPTN PFN1 SETX SIGMAR1 SOD1 SPG11 SQSTM1 TARDBP TBK1 TUBA4A UBQLN2 VAPB VCP

Column: dnnd-6-049.nxml--ALS_loci
Genes (12): ALS2 CHCHD10 CHMP2B FIG4 FUS HNRNPA1 OPTN SETX SIGMAR1 SPG11 SQSTM1 VAPB

Column: dnnd-6-049.nxml--Gene_name
Genes (14): ALS2 AR ATXN2 CHCHD1 CHMP2B FIG4 FUS OPTN SETX SIGMAR1 SPG11 SQSTM1 VAPB VCP
